Paper: PMC4682379
Source: Rummagene, which extracts columns of genes from supplementary tables. Genes are given as human symbols even where the study used another organism, and not in the table's order.

Column: 1755-8794-8-S4-S4.nxml--Protein; 1755-8794-8-S4-S4-S7.docx-0-Protein
Caption: the compounds for computation. We have listed the results in Figure 8 and Table **12**  The pharmacophores descriptions of PharmGistBRCA1CDK2CEBPBCREBBPCTNNB1CUL1CUL3EP300ESR1HDAC1HDAC2HDAC4IRAK4ISG15KIAA0101MDM2MYCPCNAPRKDCPSMA3RB1SRCTERF1TP53TRAF2UBCXRCC6YWHAZ
Genes (28): CEBPB, MDM2, ISG15, CTNNB1, ESR1, TRAF2, RB1, CUL3, CUL1, TERF1, HDAC1, PCLAF, UBC, PCNA, IRAK4, CDK2, HDAC2, HDAC4, MYC, BRCA1, YWHAZ, PSMA3, PRKDC, TP53, XRCC6, CREBBP, SRC, EP300

Column: 1755-8794-8-S4-S4.nxml--Protein_Name; 1755-8794-8-S4-S4.nxml--Protein_Name_1
Genes (28): PRKDC, IRAK1, PCNA, MYC, BRCA1, MDM2, CUL3, ISG15, CEBPB, YWHAZ, TP53, CUL1, ESR1, PSMA3, RB1, TERF1, PCLAF, CREBBP, XRCC6, EP300, TRAF2, UBC, SRC, CDK2, HDAC4, HDAC2, CTNNB1, HDAC1

Column: 1755-8794-8-S4-S4-S3.docx-0-Liver_cancer_N_110_1
Caption: colorectal, liver, and lung cancer, we generated four lists of significant proteins (Additional file **3**)  Additional file 3The identified significant proteins in 4 cancers  Click here for file
Genes (58): RAD23A, PSMA1, CUL2, CDC20, RPA1, PSMD10, AKT1, NR3C1, BUB1B, VHL, E2F1, SMAD2, FYN, EGFR, UBE2D1, CSNK2B, JUN, PARP1, RAF1, ARRB2, SOCS3, SUMO1, RUVBL2, MGMT, PSMA2, LYN, HDAC6, RELA, MAD2L1, PSMC2, CDT1, CUL4A, STUB1, SMARCA2, CUL5, CDK9, UCHL5, MAPK1, POLR2A, CUL4B, CCND1, SMARCA4, PPP2CA, PTPN11, JUP, TRAF6, CAV1, NFKB1, AR, SNCA, PTK2, PIK3R1, IKBKG, YY1, HDAC3, CDKN1A, CCNB1, CCNA2
